Gene lists read by software from the paper's tables and supplementary files (Rummagene). Names were converted to human gene symbols, whatever the organism studied; row order is not kept.

Genes (19): PSMD14, MRPS23, PSMA6, PSMB1, MRPL18, SDHD, ATXN3, RPL3, UQCRB, ATP5F1E, COX5B, COX8A, POLI, RPS9, MRPS25, MRPS7, RPS27, PML, SDHA
Column: BMRI2015-878546.nxml--Annotations
Caption: the gene list of two patterns that will be discussed later was given in **Table 1**  Part of the gene list of two patterns(p value)Pattern IOxidative phosphorylationATP5ECOX8ACOX5BSDHDUQCRBSDHAMitochondrial ribosomeMRPL18MRPS23MRPS25MRPS7ProteasomePSMD14PSMA6PSMB1Pattern IIRibosomeRPL3RPS27RPS9DNA repairATXN3POLIPML

Paper: PMC4630377
